Paper: PMC9293983 (part 2 of 2)
Gene lists read by software from the paper's tables and supplementary files (Rummagene). Names were converted to human gene symbols, whatever the organism studied; row order is not kept.

Column: 41419_2022_5053_MOESM7_ESM.xlsx-Group_M3-con-Hypoxia-VS-M3-CYB5-GeneSymbol
Caption: differential expression genes (|fold change| > 2, p < 0.05) were filtered (Supplementary data **4**)  Supplementary data 4
Genes (1106): AACS, ABCA7, ABCC3, ABCD4, ABL2, ACAA1, ACADSB, ACADVL, ACD, ACIN1, ACP1, ACTA2, ACTB, ACTG1, ACTL8, ACTR1A, ACTRT3, ADAM15, ADAP1, ADAR, ADGRG3, ADH5, ADM, ADM2, ADPGK, AEN, AGER, AGGF1, AGPAT3, AHCTF1, AHCY, AKAP13, AKAP17A, AKAP8L, AKR1B1, AKR1C1, AKT1S1, ALCAM, ALDH3A1, ALDOA, ALG12, ALG3, ALPI, AMPD2, AMZ1, ANKEF1, ANKH, ANKLE2, ANKRD11, ANKRD37, ANKRD50, ANKZF1, ANO8, ANP32A, ANXA1, ANXA11, AP2A1, AP2M1, AP3D1, ARF6, ARFIP2, ARFRP1, ARHGAP17, ARHGAP21, ARHGAP31, ARHGAP45, ARHGEF1, ARHGEF10L, ARL5A, ARL6IP4, ARMC8, ARSA, ASAH2B, ASAP3, ASCC2, ASXL1, ATF1, ATF4, ATG3, ATG4D, ATOSA, ATP13A2, ATP2A2, ATP5F1B, ATP5MF, ATP6V0A1, ATPSCKMT, ATXN7, AZI2, B2M, B3GALNT2, BACE2, BAG1, BBC3, BBS5, BCAR1, BCHE, BCL6, BCLAF1, BDNF, BECN1, BEND3, BEX3, BHLHE40, BICD1, BIN3, BLOC1S6, BMERB1, BMP1, BMP2, BPHL, BRD7, BRD8, BSG, C14orf132, C1QBP, C1R, C1S, C1orf21, C21orf91, C4B, C4BPA, C5orf46, C6orf62, CALD1, CALM2, CALML4, CALR, CAPN10, CAPN7, CAPZA1, CARD19, CAST, CAV1, CAVIN2, CBARP, CCDC12, CCDC14, CCDC18, CCDC66, CCM2, CCN5, CCND1, CCNF, CCNG2, CCNK, CCNL1, CCNL2, CCT6A, CD47, CDC42BPA, CDCP1, CDH16, CDK16, CDK17, CDK18, CDK19, CDK6, CDKN1C, CDKN2D, CEBPB, CEP72, CEP78, CEP85L, CEP97, CES2, CFB, CFD, CFH, CHAC1, CHCHD7, CHD2, CHD6, CHST11, CIT, CKB, CLASRP, CLCN4, CLCN7, CLK1, CLK2, CLK3, CLK4, CLPTM1L, CLSTN3, CNN3, CNOT3, CNTF, COG2, COG4, COL15A1, COL3A1, COL5A1, COL6A2, COMMD4, COPS2, COX4I1, COXFA4L2, CP, CPSF6, CREB3L1, CRELD1, CRELD2, CRY1, CRYL1, CS, CSGALNACT1, CSK, CTDNEP1, CTNNA1, CUL5, CUTA, CUX1, CWC15, CXXC1, CYB5A, CYBC1, CYREN, CYRIB, DAGLB, DAXX, DBP, DCAF6, DCAF8, DDIT3, DDR1, DDRGK1, DDX17, DDX19A, DDX39A, DDX42, DEDD2, DEPP1, DGCR8, DGKA, DGKZ, DHRS1, DHX15, DHX34, DHX38, DIDO1, DIP2A, DKC1, DLG1, DLX1, DMD, DMPK, DMTF1, DNAJA2, DNAJB6, DNAJC7, DOCK6, DPH1, DRG2, DSN1, DST, DUSP11, DUSP9, DYNLT1, DYSF, DZIP3, E2F6, ECHDC1, ECI2, ECPAS, ECT2, EDC4, EDIL3, EED, EEF1A1, EEF1B2, EEF2K, EFCAB14, EFNA1, EGLN3, EI24, EIF2B4, EIF2B5, EIF3B, EIF3F, EIF4A2, EIF4E, EIF4E2, EIF5, ELF3, ELL2, ELMO2, EMC4, EMC8, ENO1, ENO2, ENTREP3, EOLA1, EP400, EPHA6, ERBB2, ERCC2, ERCC3, EREG, ERF, ERGIC3, ERN1, ERVK3-1, ETS2, EVL, EXOC3, EXOC7, EXOSC10, EZH2, F8A3, FAM124A, FAM174C, FANCC, FANCL, FASN, FASTK, FBRSL1, FBXL2, FBXO11, FBXO3, FBXO32, FBXO5, FBXO7, FBXO9, FDFT1, FERRY3, FHIP2B, FHL2, FIS1, FLNA, FLVCR2, FNTA, FOXJ3, FOXK1, FOXK2, FOXM1, FRMD6, FSAF1, FTH1, GADD45B, GADD45G, GALK2, GAPDH, GAPVD1, GATAD2A, GATD1, GCDH, GEMIN2, GEN1, GET1, GIPC3, GLG1, GLOD4, GLRB, GLRX, GMDS, GNAI2, GNB2, GOLGA2, GOLGA7, GOLGB1, GPBP1, GPBP1L1, GPHRB, GPI, GPS2, GRAMD1B, GRB2, GRB7, GREM2, GRHPR, GRK2, GRN, GSTZ1, GTF2I, GTF3C1, GUK1, H1-0, H1-10, H1-3, H2AC13, H2AC25, H2AC6, H2AC8, H2BC11, H2BC14, H2BC17, H2BC18, H2BC21, H2BC26, H2BC5, H2BC9, H3C10, H3C4, H4C1, H4C5, HAUS5, HAUS7, HDAC6, HDAC7, HDLBP, HECW1, HES1, HEY1, HGS, HIF1A, HIPK3, HJURP, HLA-A, HLA-B, HLA-F, HMG20B, HMGA1, HMGB2, HMGN2, HNRNPA1, HNRNPC, HNRNPD, HNRNPDL, HNRNPL, HNRNPM, HOMER2, HOMEZ, HPS5, HSD17B7, HSF1, HSP90AA1, HSP90B1, HSPA1B, HSPA6, HSPA8, HSPB1, HTRA3, ICE1, ICOSLG, IFI44L, IFNGR2, IFT172, IKBIP, ILF3, IMPACT, INAFM1, INKA1, INPP5K, INSIG1, INTS3, IP6K1, IPO5, IQGAP2, IRF1, ITGA1, ITGA5, ITIH4, ITPRID2, IVNS1ABP, JADE2, JDP2, JUN, KALRN, KANSL2, KCNJ12, KCTD10, KCTD13, KDM2B, KDM4C, KDM5A, KIAA1191, KICS2, KIFC3, KLC1, KLF16, KLF2, KLF3, KLHL2, KLHL42, KLLN, KMT5C, KRI1, KRT14, KRT8, KTN1, LAMA1, LAMTOR4, LANCL1, LAPTM5, LARP4B, LCMT2, LCORL, LDLR, LDLRAP1, LETMD1, LGR4, LIMCH1, LLGL2, LMAN1L, LMNB1, LRCH4, LRFN4, LRRC26, LRRC28, LRRCC1, LRRK1, LSM12, LSM5, LSR, LTBP1, LTBP3, LTBP4, LUC7L3, LUM, MAB21L3, MACROD1, MACROH2A2, MADD, MAF1, MALL, MAMDC2, MAN1B1, MANF, MANSC1, MAP3K11, MAPK12, MAPK7, MAPK9, MAPKAPK2, MAPKAPK5, MAPT, MARK3, MAST2, MATR3, MAX, MCC, MCM3AP, MCM7, MCRIP2, MCRS1, MCUB, ME3, MED10, MED25, MEN1, MESP1, METTL21A, METTL23, MFAP2, MFAP5, MGAT1, MIDEAS, MIEF1, MIMS1, MINK1, MLF2, MME, MMP13, MMP24, MMP28, MOGS, MOK, MORF4L1, MRPL24, MRRF, MSI2, MSMO1, MST1, MST1R, MT1X, MTA2, MTMR11, MTRR, MUC16, MVP, MYC, MYL6, MYLK3, MYO1G, MZT2A, N4BP2L2, NABP1, NAPA, NAPRT, NARF, NAT1, NBPF15, NBPF9, NCOA3, NCOA5, NCOR1, NDRG1, NDUFAF5, NDUFAF8, NDUFB4, NDUFS2, NEDD4, NEDD9, NEIL2, NEK10, NEMP1, NEU1, NFATC3, NFKBIA, NFRKB, NGEF, NGFR, NHERF2, NICOL1, NINJ2, NIPA2, NKAPD1, NMT1, NNMT, NOL11, NOL4L, NOL8, NONO, NOP2, NOP56, NPHP3, NR1D1, NR2C2, NR2F1, NSA2, NSD1, NSD2, NSFL1C, NSRP1, NSUN2, NT5C3A, NT5C3B, NUBP1, NUDT4, NUP37, NUP50, NXPE3, OAS3, OAZ1, OCEL1, OCLN, OPTN, ORC6, OSBPL5, OTUD4, P4HB, PABPC1, PACSIN2, PAFAH1B1, PAIP1, PALLD, PAM, PANK2, PARD3, PARP10, PARP2, PARP3, PARP6, PARPBP, PAWR, PCF11, PCGF1, PCNT, PDCD5, PDE10A, PDE3B, PDE4B, PDE4D, PDE7B, PDHB, PDLIM3, PER1, PEX13, PFKM, PGBD2, PHACTR2, PHB2, PHF19, PHGDH, PHLDA1, PHLDB2, PIAS3, PIGG, PIGL, PIGZ, PIK3CB, PIM1, PIM3, PIP4P1, PIP5K1A, PKD1, PKM, PLA2G4A, PLEKHA5, PLEKHA7, PLEKHG5, PLEKHH3, PLIN2, PMM1, PNPLA6, PNRC2, POGZ, POLD2, POLE, POLR1G, POLR2E, POLR3H, POM121C, POMGNT1, PON2, POP1, POU2F1, POU3F3, PPARG, PPM1A, PPM1G, PPME1, PPP1R10, PPP1R15A, PPP1R3E, PPP2R3B, PPP4C, PPP5C, PRDM2, PRKAA1, PRKCSH, PRMT2, PRMT7, PRP4K, PRPF38B, PRR14, PRR16, PRR5, PRRT1, PRSS56, PSMA1, PSMC3, PSMC3IP, PSMD13, PSMG1, PSRC1, PTBP2, PTGES2, PTGES3, PTGFR, PTK7, PTMA, PTPN23, PWP2, QKI, QSOX1, QTRT1, RAB1A, RABEP1, RABGGTB, RABL6, RAD54L, RALGDS, RANBP1, RANGAP1, RAP1GAP2, RASSF1, RB1, RBBP5, RBBP6, RBM14, RBM3, RBM39, RBM4, RBM6, RBM8A, RBMX, RBPJ, RBX1, RCCD1, RCN1, RDM1, RECQL, RELA, RELT, REPS2, RETREG1, REXO2, RFC4, RFX5, RGS2, RHBDD3, RHOBTB3, RIMKLB, RIPOR1, RND1, RNF130, RNF149, RNF213, RNFT1, RNH1, RPL14, RPL21, RPL28, RPL30, RPL36A, RPL39L, RPL7, RPL9, RPLP0, RPS13, RPS20, RPS21, RPS24, RPS27A, RPS27L, RPS3A, RPS6, RPUSD3, RRBP1, RSRC2, RSRP1, RTN4, S100A13, S1PR1, SAA1, SACS, SAFB, SAP30BP, SAT1, SAT2, SBK3, SCAF4, SCARB1, SCIN, SCO1, SCRN3, SDHA, SDHAF2, SELENOP, SEMA3B, SEMA4B, SEMA6B, SERP1, SERPINB3, SERPINB4, SERPINI1, SETD6, SETD7, SETMAR, SETX, SF3B2, SGK1, SGSH, SGSM3, SH3BP5L, SH3KBP1, SH3PXD2A, SHROOM3, SIDT2, SIGMAR1, SIK3, SKA2, SLAIN2, SLC10A7, SLC12A6, SLC1A4, SLC1A5, SLC20A1, SLC25A19, SLC25A29, SLC27A3, SLC2A3, SLC2A4RG, SLC2A6, SLC35A3, SLC35E2B, SLC38A2, SLC39A8, SLC39A9, SLC41A3, SLC44A2, SLC46A1, SLC4A1AP, SLC4A2, SLC6A6, SMAD2, SMARCD1, SMIM14, SMPDL3A, SNAI2, SND1, SNRNP25, SNRNP35, SNRNP70, SNX17, SNX5, SOD2, SON, SORBS2, SOX7, SP100, SPAG5, SPATA17, SPCS3, SPEG, SPHK1, SPINT1, SPOCD1, SPOCK1, SRCAP, SREBF1, SREBF2, SREK1, SRPK2, SRPRA, SRRM2, SRSF1, SRSF11, SRSF2, SRSF5, SRSF6, SS18L1, SSBP2, SSBP3, SSH1, ST3GAL4, ST3GAL5, STARD3NL, STAT6, STEAP4, STK24, STK26, STRA6, STT3A, STX4, SUGP1, SUMF2, SUN1, SUPT16H, SVEP1, SYNGR1, SYTL4, TAB2, TACC2, TAF1A, TAF1D, TANC1, TANC2, TAP1, TBC1D9B, TBX6, TCAIM, TCEA2, TCEAL1, TCF12, TCF19, TCF25, TCHP, TDP2, TET2, TEX15, TGFBR3L, THAP7, THOC1, THRAP3, THY1, TIA1, TIGD5, TIGD6, TIMP1, TLE1, TM2D2, TM9SF3, TMEM107, TMEM138, TMEM160, TMEM185A, TMEM39A, TMEM40, TMEM51, TMEM9, TMEM91, TMTC2, TNFAIP3, TNFRSF13C, TNFRSF1A, TNFSF10, TNNC1, TNRC6A, TOP2A, TOP2B, TOP3B, TPCN1, TPR, TPRA1, TPT1, TRAK2, TRAPPC4, TRIM2, TRIM29, TRIO, TRIR, TRMU, TRPM4, TRPM7, TSC22D3, TSEN2, TSNARE1, TSPAN3, TTC7A, TTC9C, TTPAL, TUBA4A, TUBB4A, TUBGCP2, TUBGCP3, TUFM, TUSC3, TUT4, TWIST1, TXNL4A, TXNRD1, U2AF1, U2SURP, UBAP2, UBC, UBE2C, UBE2T, UBE2V1, UBE2Z, UBN1, UBP1, UBR4, UBXN4, UBXN6, UFSP1, ULK3, UNC45A, UNKL, UQCC1, UQCC3, UQCRB, USE1, USP22, USP5, USP8, VAPA, VARS2, VCF1, VEGFA, VIRMA, VOPP1, VPS26C, VPS33B, VRK2, VWA5A, WASF3, WBP2, WDFY3, WDR19, WDR33, WDR54, WDR55, WDR76, WIPI1, WNK1, WNT11, WWTR1, XPO1, XRCC5, YKT6, YME1L1, YPEL3, YWHAZ, ZBTB10, ZBTB4, ZBTB43, ZBTB48, ZC3H14, ZC3H18, ZC3HAV1, ZFC3H1, ZFP36L1, ZGRF1, ZHX3, ZMIZ2, ZMYM3, ZMYND8, ZNF207, ZNF226, ZNF250, ZNF358, ZNF37A, ZNF416, ZNF45, ZNF467, ZNF473, ZNF480, ZNF487, ZNF511, ZNF548, ZNF552, ZNF580, ZNF587B, ZNF675, ZNF691, ZNF7, ZNF710, ZNF747, ZNF778, ZNF780A, ZNF831, ZNF92, ZXDC
